Gene lists read by software from the paper's tables and supplementary files (Rummagene). Names were converted to human gene symbols, whatever the organism studied; row order is not kept.

Genes (12): ARAP1 TNFAIP3 UBASH3A RASGRP1 CD83 IL6R CD226 SPRED2 NFKBIE ARID5B BLK FCGR2B
Column: Data_Sheet_1.XLSX-Top_eQTLs_ra_asian-Unnamed_15
Caption: the estimated genetic architecture, π^ and ĝ (Stephens and Balding, 2009; Matsui and Noma, 20**1**)  Click here for additional data file

Genes (10): RAB7A PTPN22 CD40 KANK2 PTPRC REL RBM17 RSBN1 ARID5B UBASH3A
Column: Data_Sheet_1.XLSX-Top_eQTLs_ra_euro-cis-eQTL_from_Westra_et_al_2013
Caption: the estimated genetic architecture, π^ and ĝ (Stephens and Balding, 2009; Matsui and Noma, 20**1**)  Click here for additional data file

Genes (9): TYK2 ARID5B IL6R CD40 PTPRC RASGRP1 PTPN22 UBASH3A REL
Column: Data_Sheet_1.XLSX-Top_eQTLs_ra_euro-Unnamed_15
Caption: the estimated genetic architecture, π^ and ĝ (Stephens and Balding, 2009; Matsui and Noma, 20**1**)  Click here for additional data file

Paper: PMC5928254
